Paper: PMC6760779
Source: Rummagene, which extracts columns of genes from supplementary tables. Genes are given as human symbols even where the study used another organism, and not in the table's order.

Column: pgen.1008208.s014.xlsx-S4_Table-Unnamed_4
Caption: and zwitterions. The experiments confirmed that SLC22A24 is a transporter of select organic anions (**S4 Table**)  Experimental data of uptake in members of the SLC22 family used as positive controls.(XLSX)  Click here for additional data file
Genes (8): SLC22A2 SLC22A6 SLC22A4 SLC22A7 SLC22A8 SLC10A1 SLC22A1 SLC22A3
